Paper: PMC9486543
Gene lists read by software from the paper's tables and supplementary files (Rummagene). Names were converted to human gene symbols, whatever the organism studied; row order is not kept.

Column: DataSheet_1.docx-0-Gene
Caption: Transcripts of interest were pre-amplified using a pool of 96 TaqMan primer-probe assays ( **Supplementary Table S1**)  Click here for additional data file
Genes (72): BPI, SERPING1, DEFA3, GNLY, TLR8, STAT2, USF2, DEFA1, IL32, TREM1, CXCL10, IL12B, ACTR3, GZMB, RAB33A, NOD2, GZMA, SOCS1, TNFRSF25, TIMP1, CASP5, PTGES2, RIGI, MMP25, TIMP2, MARCO, IL6, CCL5, MMP2, IFNGR1, SLAMF7, TNFRSF1B, IL15, OAS1, TUBGCP6, IRF1, MMP8, FCGR2A, CXCR3, IL1B, CSF2, PTGER2, FOXP3, CASP3, IRF7, STAB1, IRF8, MMP9, CASP1, MX1, IL10, VDR, TRMT2A, RPL13A, ALOX12, CDC42, LTA4H, MX2, ALOX5, DEFA4, CTLA4, IL22, MMP1, IFI16, IFNG, IL12A, GBP2, IL27, IL15RA, ISG15, MMP14, LTF

Column: DataSheet_1.docx-3-Gene; DataSheet_1.docx-4-Gene
Caption: Transcripts of interest were pre-amplified using a pool of 96 TaqMan primer-probe assays ( **Supplementary Table S1**)  Click here for additional data file
Genes (28): IL27, IL7R, CCL2, GZMA, BPI, CASP1, TNFRSF25, SDR39U1, IL1B, TLR8, MMP8, TUBGCP6, FCGR2A, CAMP, TRMT2A, TIMP2, IFNAR1, RAB33A, FOXP3, DEFA1, MMP25, IL10, CASP5, GZMB, CD274, CXCR3, PRF1, MMP9

Column: DataSheet_1.docx-5-Gene
Caption: Transcripts of interest were pre-amplified using a pool of 96 TaqMan primer-probe assays ( **Supplementary Table S1**)  Click here for additional data file
Genes (71): CTLA4, IL12A, CASP3, TGFB1, CASP1, IL6, MX2, RPL13A, TNFRSF25, CCL2, NOD2, TREM1, STAT2, IL10, SERPING1, PTGER2, CXCR3, MMP9, DEFA1, IL1B, IRF7, TRMT2A, IL15RA, ALOX12, IL32, GBP2, MMP14, CD274, DEFA3, ALOX5, TIMP2, IL27, TNFRSF1A, CXCL8, IRF8, MX1, DEFA4, IRGM, CXCL10, LTA4H, TIMP1, IL7R, TNF, MMP1, OAS1, CCL4, IL15, FCGR2A, STAB1, IRF1, IFI16, RAB33A, GZMB, CASP5, MARCO, TNFRSF1B, TLR8, IFNG, SDR39U1, MMP25, IFNGR1, ISG15, SOCS1, RIGI, GNLY, LTF, BPI, GZMA, TUBGCP6, MMP8, CCL5
